Paper: PMC7529776
Gene lists read by software from the paper's tables and supplementary files (Rummagene). Names were converted to human gene symbols, whatever the organism studied; row order is not kept.

Column: 41598_2020_73451_MOESM2_ESM.xlsx-supplemental_table2-gene_name
Caption: Supplementary file2
Genes (216): GSTP1, SIGLEC6, BOC, ANXA11, SLAMF8, CCL4, TNFRSF9, IL1R2, NPPC, ADGRG1, CEACAM5, CRX, ITGA11, LXN, SPINT1, NBL1, SIGLEC10, CXCL9, TBL1X, VMO1, CTSO, FASLG, SEMA4C, GNLY, CDH15, CLEC4G, CLSTN1, TNFSF11, RIGI, CES1, IL5, METAP1, FCRL1, CASP2, SFTPA1, CD6, IL17C, ING1, LAIR2, TNF, AGR2, IFNG, TCL1A, CD5, TIGAR, ANGPTL7, CD22, CDC27, IL12B, SCARA5, CCL20, CA3, CPVL, BCL2L11, IL17F, IL2RB, NTF4, CCL19, EPO, CD300LF, DCN, PTK7, SELE, NPM1, NGF, CST6, TMPRSS15, CD300C, CFHR5, CLEC4D, LRP1, LGALS9, FCRL3, IL12RB1, LAG3, HSPB6, C2, PON2, SLITRK6, TSLP, HSPG2, ROBO1, SIRPB1, NPPB, SH2D1A, HS6ST1, SERPINA12, FOSB, LRPAP1, TNFSF13B, CD177, ACTN4, NPTXR, CRNN, CCT5, VEGFC, IL18R1, LIF, PAMR1, IL18, ATP6AP2, CTRC, MAEA, IL20, JUN, CLEC4C, CTSD, NXPH1, GCNT1, XCL1, SLAMF7, SIRT5, RNF31, IL17A, RCOR1, CHIT1, PRSS2, LAIR1, ATP6V1D, NDRG1, GFRA2, SIT1, TPPP3, NQO2, FGFBP1, MSR1, IGFBP7, FES, CSNK1D, TPT1, PSG1, ST3GAL1, CPA1, MB, EPHA10, IL13, AMN, CEACAM3, HSP90B1, BTN3A2, KLB, REN, ALDH3A1, IGFBPL1, ISLR2, EGLN1, IL10RA, GBP2, TNNI3, CBLN4, TGM2, PHOSPHO1, CD28, CLSPN, FGF5, CCL3, IKZF2, MMP1, AZU1, TCL1B, TNFRSF13B, SPON1, GPNMB, IL10, BTC, CALCA, IL20RA, ARNT, CD274, NCLN, PVR, DUSP3, IL33R, PTH1R, SFTPD, GH2, IL4, CFC1, ULBP2, GSAP, LHB, CNPY2, SELPLG, GALNT7, IL17RB, TSHB, DLK1, PADI2, CD4, ADAM15, NTF3, PTN, PSMA1, TPMT, CCL15, PRKCQ, FGF21, DDAH1, PPM1B, CXCL10, CTF1, AOC1, CCL16, UBE2F, WFDC2, CHRDL2, IGSF3, CRH, FCER2, KPNA1, LYPD1, GDF15, VAMP5, CES2, NFATC3, LAMP3

Column: 41598_2020_73451_MOESM2_ESM.xlsx-supplemental_table2-Ensembl_gene_id
Caption: Supplementary file2
Genes (200): JUN, TPMT, ST3GAL1, SFTPA1, NPTXR, CFHR5, NTF4, CES2, LHB, TSLP, SPINT1, GH2, SLAMF8, WFDC2, TCL1B, XCL1, ULBP2, TBL1X, DDAH1, SELE, LYPD1, ACTN4, PRKCQ, CA3, LGALS9, NXPH1, IL12RB1, PHOSPHO1, CXCL10, SIT1, PSMA1, ADAM15, VMO1, NTF3, CLEC4G, KLB, CRH, CTF1, TNFRSF13B, IGSF3, NGF, IL2RB, FES, SFTPD, SELPLG, EGLN1, CXCL9, IL18, TIGAR, HSPG2, AOC1, TNFRSF9, DLK1, MSR1, MB, CPVL, SIRPB1, DUSP3, FCER2, GNLY, KPNA1, FGF5, EPHA10, LAMP3, PADI2, IGFBP7, NPPB, PTN, BCL2L11, AZU1, CDC27, TCL1A, CEACAM5, VEGFC, FCRL3, CCT5, GSTP1, IKZF2, SEMA4C, CD274, CCL19, IL5, ANGPTL7, CSNK1D, FOSB, IL13, FGF21, FGFBP1, NPM1, ANXA11, PVR, IL4, GCNT1, CHIT1, CLSPN, CTSD, CD22, AGR2, PSG1, ALDH3A1, UBE2F, ITGA11, REN, PPM1B, IL17RB, CD300C, FCRL1, PON2, ISLR2, LIF, SERPINA12, CRNN, BOC, CD5, TPPP3, GFRA2, BTN3A2, CD6, VAMP5, SCARA5, CFC1, TNFSF13B, CEACAM3, CLSTN1, CNPY2, MMP1, HSPB6, LRPAP1, FASLG, RNF31, GBP2, TPT1, IL17C, PAMR1, DCN, HS6ST1, SIRT5, CST6, SLAMF7, CCL20, CD177, ADGRG1, IL10RA, AMN, GDF15, CASP2, SH2D1A, IL12B, SIGLEC6, IL20, MAEA, CLEC4D, IL10, IFNG, CHRDL2, IL1R2, NPPC, SPON1, CRX, GALNT7, ATP6AP2, NCLN, IL33R, NFATC3, LRP1, CD28, CTRC, IL18R1, EPO, LXN, NQO2, SLITRK6, ING1, TGM2, CD300LF, TMPRSS15, LAG3, ATP6V1D, HSP90B1, GSAP, IL17F, ARNT, IGFBPL1, TNFSF11, TNNI3, CBLN4, GPNMB, IL20RA, SIGLEC10, RCOR1, METAP1, CDH15, TSHB, ROBO1, IL17A, CLEC4C, RIGI, PTH1R, NDRG1, PTK7
